Paper: PMC9063329 (part 5 of 5)
Gene lists read by software from the paper's tables and supplementary files (Rummagene). Names were converted to human gene symbols, whatever the organism studied; row order is not kept.

Column: 12864_2022_8525_MOESM3_ESM.xlsx-D98VSE12-Unnamed_19
Caption: for RNA sequencing after rRNA-depletion and RNase R treatment. For RNA-seq, a total of 1,**3**  Additional file 3: Table S3. The differentially expressed circRNAs
Genes (1486): TTI2, CDK19, PTBP2, JADE3, RNF130, KATNA1, HMBOX1, LIMCH1, MED23, CACNA2D1, PLS3, TTC1, ASTN2, PXDC1, FBXW8, BAZ2B, TAPT1, NRP2, ATAD2B, TBCE, ATPAF1, QTGAL, ATP11B, SUPT20H, ITSN1, MYO1E, PPP2R3A, PREX2, PTPRF, SH3PXD2A, SOX6, FOLH1, XPO4, ATRN, PHACTR2, KCTD5, ARHGAP5, PTAR1, ABCA1, FHIP2A, TNFRSF19, METRNL, CERK, PUM1, NALCN, TTC28, MTHFD1L, PRKCD, NAV3, PRIMA1, MYOM3, CDC73, DIS3L2, WWP1, LRRC58, GIGYF2, INPP4B, CHM, CADM1, INSC, SPSB1, TTBK1, C2CD3, DCAF6, RHOBTB1, CHID1, NEK6, PAG1, CEP170, BABAM2, CSE1L, NRXN1, ZCCHC14, PIEZO1, POLR2B, IGDCC3, ASXL3, PDPR, BCKDHB, JAK2, AP5M1, MFSD6, ANKRD44, MAPRE1, POLR2E, CSNK1G1, AMOTL1, PDE5A, TNRC18, G3BP1, TNFAIP6, EDC4, HERPUD2, MKLN1, PPP3CA, ATG5, BTBD6, FGFR1, ASPH, SKAP2, CDON, TSPOAP1, ZSWIM8, TFDP2, HS2ST1, COL14A1, ARRDC4, LCLAT1, WNK1, PIP4P2, RNPS1, ADK, ANKIB1, TLK2, FOXP2, TLK1, NEGR1, TP63, NDFIP2, PHKB, P3H2, NR6A1, BRF1, ORC5, EEA1, FLVCR2, ADCY9, LMF1, VEGFC, AP2A2, GARRE1, DSCAML1, MAPK8, TGFBR3, MAP4K3, SPR, FNDC3B, TBC1D14, SLCO3A1, DNAJC3, USP24, LAMA2, NOTCH1, CAPN5, AKAP6, HMG20B, MELK, HTR4, MARCHF7, RASA3, PPP3CB, IRF2, RBMS3, DOCK11, SLC10A7, RALBP1, MRPL13, IQGAP1, ZNF827, LSAMP, ILKAP, EBF1, FKBP8, NCAPH, LRCH2, AAGAB, MPP7, CRIM1, HSPD1, COG5, TMTC2, PKM, CPEB3, PEX14, NPTN, RBFOX2, LHX1, TPM3, CTNNA3, NAB1, NCOA1, CAP2, SLC9A8, ATP2B2, AGPAT4, OXSR1, TRRAP, SEPTIN11, CLCN4, ENG, SLC25A3, MRRF, SESTD1, SBF2, CASP6, STRADA, DENND2A, ACADSB, UBP1, TNPO3, SLX4IP, AP1S2, XPO1, RPS6KC1, PIP5K1B, PRDM16, DOT1L, CCNB2, PANK1, ITGA1, VWA8, AATF, BMPR1A, WAPL, CDC42BPA, NEMF, DENND5B, PTPRA, HSPG2, ST6GALNAC3, AMBRA1, SWAP70, TEX14, RBM6, GORASP2, MDGA1, MTMR9, YPEL2, ELP3, SPG7, EPB41, VCL, BRWD3, TRPC1, NARF, ETF1, ZW10, SMYD1, ARHGEF10, TUB, GMPR, SH3KBP1, MAN2A1, TNKS, CDC42, ST8SIA4, APBA1, SYNCRIP, MPDZ, AGFG1, WAC, NIBAN1, TAOK3, CKB, SLC16A10, ARID2, ING4, ZHX3, ADGRL2, PLXDC2, MAOA, RUNX1, MTBP, MEGF10, OBSL1, SEPTIN9, EXOC6B, EZH2, ZCCHC2, RBMS1, PRIM2, ADAMTS19, MAPKAP1, YBX1, SMARCD3, KIF16B, RASAL2, RFX3, SUCO, RNF13, TMEM245, PDZRN3, E2F3, PLPPR5, AP3M2, ATP11A, SGCD, MAST2, HECTD1, CEP57, FAM120A, ATF2, AHCTF1, RGS20, STK24, GALNT10, EPHA4, FAM185A, RCOR3, MCC, EEFSEC, HTRA1, MFF, FAM13B, RCN1, KIF1B, AGO1, IGF2BP3, ENTREP2, FANCB, WASF2, MTMR8, VPS11, COP1, RBFOX1, FANCD2, USP3, GLI3, ADARB1, TMEM214, MDGA2, MTA1, QKI, UBE3D, KIF26A, HP1BP3, MNAT1, MPRIP, SLC12A2, FGD3, ZDHHC15, ABHD2, EYA4, ZNF292, TIAM1, CIB2, LONP2, ACSL3, VEZT, ACACA, MMP16, RFX2, TRA2B, URB2, DACH1, FGD5, GRTP1, THSD4, FARS2, CACNA2D2, DEPTOR, LCOR, RPTOR, CCDC91, COMMD1, MYO16, SULF2, PAN3, SRBD1, PLXNA4, DNTTIP2, RAB3GAP2, PTK2, MRAS, ZNF516, CRK, GLIS1, MPPED1, NTRK3, P4HA2, POLDIP3, RRAGD, NAV2, CACNA2D3, PDZD8, AIFM1, PLEKHM1, CELF2, ARB2A, FUBP1, PIBF1, SPTLC2, CNOT4, VPS50, NBR1, SFPQ, YBX3, MCM3AP, FAM168A, PNISR, FGF12, AGPS, SLC20A2, PPP2R3B, CHN1, COL5A1, NUCLEOLIN, SMG6, PDSS2, HERC4, EPC2, DISC1, SDK1, AKAP1, DACH2, AGO2, UBE2E2, TMEM201, DNAJC1, ADAMTS9, KANSL1, EXOC4, STS, ZBTB10, MINDY3, SPPL3, EPB41L4A, PTPRD, POLA1, SASH1, TBC1D23, SUPT5H, OGFOD3, SUCLG2, TNNT3, SMARCC1, PBRM1, PHLDB2, GPATCH2, TBC1D22A, NSD1, IARS1, TMTC1, MED12, CPSF6, MICU2, RABGAP1L, MYO1D, MARK3, RRM1, AUH, FBXL4, GADD45A, BMI1, SULT4A1, CROT, WNK2, TENT2, IGFBP3, RALGAPB, BRCA2, SCUBE2, EYA3, QTMAN, ALDH1L2, MCTP2, DCUN1D1, ATXN10, CASKIN2, SENP2, ADGRA3, PLXNA2, CDK14, PRKAR1A, GCH1, ADAMTSL3, DUSP7, BLTP3A, GTF2A1, RGL1, EGFL6, CHEK1, TNRC6C, ITPR1, NR2F1, MTSS1, ELP1, PTPRS, SEC31A, RELCH, LANCL2, ZZZ3, SNTB1, TRPS1, TMEM161B, DENND5A, ERC1, ACTC1, EXOC2, COL3A1, URB1, GBE1, TMOD3, GTPBP6, RSBN1, GALNT7, ABCC8, SAMD11, AFF1, NARS2, LPAR1, KHDRBS3, ILRUN, ASXL2, ENOX1, ZC3H13, ATP6V1C1, TCP1, EBF2, KLHL5, FBN2, TRAPPC11, TPST1, GBF1, LEMD3, SMAP1, BACE2, FGFR3, ANOS1, NFASC, AP1G1, PTGFRN, INTS13, FMNL2, SLC12A4, RPL22L1, PARG, BZW2, SAXO6, HDAC9, B4GALNT3, BNC2, UBA3, CARNMT1, RPL32, PUM2, NCOR2, THSD7B, SRGAP1, GTF2F2, IFNGR1, POU2F1, CALN1, CLASP1, FAT3, FGGY, ARHGAP10, COBL, STXBP5, PSD3, ECRG4, CTDP1, PARD3B, HERC2, PDE3A, ARMH1, SLC23A2, MOGAT1, PHF10, MTIF2, HECW1, TTYH3, MALT1, TYRO3, LMBRD1, TENT4A, LBR, BTBD9, ACSS3, NOX4, HSF2BP, SMARCA2, CEP85L, TANGO2, LTBP2, LDB2, JAZF1, KLHL29, WDR43, PWWP2B, ATG7, EPB41L2, SATB1, ARHGEF26, DCBLD2, ERGIC2, GCN1, IREB2, VAC14, FTO, PARVB, DLGAP4, DGKD, EPHA5, HLCS, ROBO1, SLC22A23, TASP1, DPH6, RFC1, ARMC9, UTRN, STARD3NL, ERO1A, LMBR1, SLIT3, FEZ1, STK3, APBB2, SENP6, NOTCH2, PLEKHA7, RUNX1T1, ZDHHC3, EPHA7, PBX1, MSH3, FAM53B, GRM7, TATDN3, UBAP2L, RREB1, GALNT17, PBX3, ERBIN, ADD3, NHLRC3, LMO7, RBPMS2, CHD7, SERBP1, PDGFC, KIF2A, LRP6, ASB7, PAM, DGKB, EHMT1, PCDH19, DAB2IP, STK39, SUFU, ADNP, SOBP, CEP63, STOX2, STAG1, DCN, ARFGAP3, ITGB5, PHF20L1, IL1RAPL1, PEX6, NPAS3, CNOT1, POC1B, NAXD, SEMA3D, UST, CUL2, SSBP2, INTS4, EXT1, TTC7B, CPQ, TEF, UHRF1, IGF1R, SLC27A6, C2CD2L, CDC5L, WDR11, AKT3, E4F1, AGO4, MNT, MTX2, EXT2, PACS2, INTS7, SETBP1, SNTG2, ERCC6, PHIP, RIMBP2, CTPS2, SREBF2, TNRC6A, GUCY1A2, ST8SIA2, ACVR2A, SLC36A4, CHCHD6, EMC2, SPOP, ROCK2, TEAD1, MARCHF6, TCIRG1, ZDHHC14, FOXP1, MAP2K4, MTPN, NAPRT, STXBP5L, QRICH1, AFAP1L2, STAU2, SLC66A2, ETV1, PHLPP2, ADGB, SPRED2, PTDSS2, GPC6, CDIN1, TSPAN5, RYK, SNX4, PTPRE, RARB, PKHD1, SPICE1, MAP2K1, LRPPRC, KIRREL1, DNAJB12, SYT17, PIK3R4, HIVEP3, ROR1, CCDC171, EPAS1, MAEA, ADGRL3, INVS, RALGPS2, FGF18, PSME4, PCMT1, EFL1, GPALPP1, AFTPH, GATAD2A, DLG1, OIT3, SGCG, PIAS1, NF2, RC3H1, MEF2C, NHSL1, CFAP70, VPS13A, DENND1B, FASTKD4, HYCC2, TSPEAR, HABP4, LYN, CAPZB, ABCC5, TMEM63A, ROPN1L, PDGFD, RYR2, SFMBT2, TRAPPC9, PTPN2, SPOCK3, SF3A3, ANK3, CLASP2, TBC1D8, CTBP1, CERS5, ARVCF, NUDT14, LARGE1, RTRAF, ITPR3, TSPAN9, SAMTOR, RNF220, RPL3, RAB31, TAMM41, MOXD1, NBAS, FANCM, SCAP, TUBGCP3, PRDM11, PRKAR1B, MIB1, RB1, PDS5B, PGBD5, SNX10, CELSR1, TIA1, CBFB, NOC2L, DAGLA, ITGA6, BMP2K, CTNND2, DOCK10, GXYLT1, EPC1, UVRAG, SUPT3H, RNGTT, NUP210, DLGAP2, SUGCT, ATE1, CARHSP1, GPN2, MVB12B, PALLD, RSPO2, JOSD1, MCM3, COPA, PHLPP1, ABHD17B, FSTL1, TTC39C, TULP4, KPNA1, GPRC5B, IPMK, BANP, CLIP2, ZNF704, ALG12, BTAF1, ARID1A, MYMK, REV1, PCDH15, NME7, OPHN1, CDH7, HDAC2, TRMT1L, SORCS2, TMCC1, NUP98, SEC24D, ATP10D, ZNF423, GALNS, POLD3, ATF6, SETD7, TTC7A, DENND1A, TESK2, HYCC1, THADA, MBNL1, GABBR2, SPATS2L, TOMM34, AFAP1, AQR, CCSER2, MAPK1, UVSSA, WWC3, APP, ULK1, GPHN, SEPTIN8, MON2, BCR, RBM20, PPP4R1, SPEN, DVL1, MINDY4, HSPA12A, RIMS1, CHRNG, SNX13, ZBTB46, TAOK1, SPG11, SLC9A7, KIAA1217, SPRED1, STK16, FOXN2, HIBADH, TLL1, TRIO, SLC7A6, CDK10, DCUN1D4, JPT1, MICU1, IKZF2, EPN2, FBXO11, PPFIBP1, BRD10, PLA2G4A, STK4, TJAP1, RPS4X, SLC49A4, DHX30, PTPRT, UBE2V2, PRELID1, FBXW4, EDC3, TOLLIP, DYM, PPP4R3A, PPHLN1, UCHL3, RPAP1, ARL3, KLHL15, HGS, EEPD1, SESN1, NUTF2, EPB41L3, FBH1, GPX3, RAPGEF1, SBF1, WDR7, PHF14, GALNT18, TSPAN14, TPCN1, LRRC28, RALB, WDR37, SYT14, NFIB, NOVA1, TKT, DGKH, SH3RF1, MED13L, SNX3, RNF8, HSD17B12, AEBP1, SCRIB, MBOAT2, CHSY1, MAD2L1, ADGRB1, ATRNL1, MPZL1, BCL2L13, UNC45B, TCF12, BRINP1, COG6, SPC25, MYO9A, PTPRM, KATNAL1, ERBB3, KARS1, ASIC1, GPC1, DET1, TGFBR2, SVEP1, EYA1, TUSC3, HOMER1, FBXW11, SLCO5A1, PLA2G7, CARMIL1, SMAP2, NR2C2, MTMR4, RB1CC1, MCTP1, GRAMD1B, ERICH1, EYA2, EIF4G2, MEF2A, VMP1, RIF1, GREB1L, LDLRAD3, STX8, GRIP2, UBXN2B, GPD2, GDPD4, SETD2, CERS6, FBXW5, FOXO3, KIF26B, USP7, EPHA3, FER, CTNNA1, LRIG1, IMMP1L, ZFYVE9, GOLM2, PPP1R13B, BRD2, LRP12, ALG6, FILIP1, SLC4A4, LAPTM4B, ARHGAP21, SCAPER, NUBPL, CPEB2, DROSHA, EFNB1, NAALADL2, AMOT, ZBTB7A, MED12L, GSTK1, PDIA5, FKBP5, BRD8, RSU1, SEMA5B, CDK13, CACUL1, STT3B, ITSN2, LTBP1, FNBP1, INTS8, KIF14, GAB1, WRNIP1, SLC39A11, ARPP21, SEC24C, KHDC4, CDKAL1, USP28, INPP4A, TXNDC9, GALNT9, CYFIP1, NELL2, MMS22L, NHS, FAF1, MAML3, RPH3AL, IFT140, ZNF362, RFC3, DDHD1, SLMAP, EXOC3, DST, ARHGEF10L, NISCH, TMEM132B, RANBP10, MICU3, PKDCC, DOCK4, PRKCE, MTR, TMEM132C, EBF3, NR2F2, RFTN1, ADCY2, DDX10, ERBB4, PLOD2, NUP85, A2ML1, FHOD3, STX18, DOCK9, INTS1, POPDC1, REPS1, ELAVL4, ZDHHC7, PHF3, ZNF276, ANKRD13C, ANKRD12, GNAS, EXOC5, CARD19, OSTM1, TUBGCP6, SLIT2, DCAF5, CTDSPL, BTRC, ZC3H3, MAP7D1, THOC1, PKP4, CREBBP, ERI3, ADAMTS5, NOL10, PTPRK, UNC13B, LAMP1, GOLGB1, MAPK15, NCK2, ERP44, CLOCK, CTNNBL1, GRIP1, PCNX1, RAD23B, ARMC8, MACF1, USP34, MADD, ARHGEF7, PLEKHA5, NIN, KREMEN1, HECA, ADAMTS17, PARD3, CREB5, FAM171A1, GRIN2A, PDGFA, RASA2, DGCR2, TUBGCP2, ARHGAP28, CCND1, VCAN, PSPC1, ARHGAP26, TTLL5, RAB2A, GDPD5, ENOX2, B3GLCT, RPL26, AGTPBP1, TNIK, MAST4, EFNB2, ARHGAP12, PLXNA1, FMN2, PPM1H, ADAM10, ESRRG, ST3GAL3, CABIN1, DIP2C, GAS2, ADAMTS20, KDM4C, TOP1MT, XKR6, CCDC61, HDIP1, NF1, SHPRH, NR2C1, PACRG, MCU, USP15, FGFRL1, SORCS1, UXS1, FCHSD2, AGBL1, LRP5, PXYLP1, ABCA3, RTN4, REV3L, AVL9, BRD1, ARMH3, TBC1D5, TTC33, ANGPT2, DMAP1, LCMT2, TCF20, DCLRE1C, FAM135A, PPM1A, FBLN1, MAP3K5, CAB39L, CFAP418, FDFT1, CDC123, KMT2E, GSK3B, SLC2A13, KIAA0232, PCGF5, GABRB2, SIK3, LOXL2, SLC22A16, DENND4C, GLCCI1, PTEN, EFR3A, ARID1B, PDE10A, PLEKHM3, SRFBP1, NPRL3, PLEKHG4, ATP2A2, UBAC2, CTDSPL2, ANK2, FAR2, TRAK1, CDK17, RNF122, LAS1L, ESR1, AKR1B1, ARID5B, COL20A1, SPPL2B, NEK7, LPCAT1, CHD2, FRMPD4, DCX, ZNF385B, TTLL11, HNRNPA2B1, FANCC, MYO7A, TAF3, TXNDC5, SH3RF3, DGKI, CCNY, GXYLT2, FSTL4, UBR4, UBE2D2, TJP1, GALNT13, ZFHX3, DOCK1, ASAP2, TNFRSF1A, GTF2IRD1, ST7, CHD4, L3MBTL3, ATP1B3, SMC6, SEMA6A, HMCN1, TNS3, KDM3B, ITGA9, TAB2, TRAF4, KIAA1549, FAM169A, ILF2, DMRT1, VLDLR, SVIL, ZNF462, B3GALNT2, HPCAL1, ZFAND3, ACVR2B, HMGXB3, NR3C2, RECK, ZNF385D, AP2B1, DMD, PXDNL, RNF217, PNPLA7, SLC12A7, DAP3, LIMA1, YTHDF3, ADGRA1, PPFIBP2, TNNI1, PPIB, ZNF592, NKAIN4, PTPRG, MSANTD2, IQSEC1, ATM, SLC6A6, FOXN3, KDM2B, TPP2, INPP5A, NECTIN3, GLI2, PDXDC1, MARK1, ANTXR1, TNPO1, CDKL5, YAP1, FBXL17, PLCL1, STK11, ABI3BP, AP2M1, WDPCP, RAPGEF2, MTM1, NRG1, IST1, PAPPA, FGD6, NADK2, IDE, TTLL12, KRR1, ZNF618, PRR5, SMAD2, SERINC5, ADAMTS3, GLG1, COQ6, POLR1A, GRB10, ECHDC1, SP3, PRKD1, PODXL2, ADAM12, MYO6, FREM2, NDC80, XRCC4, OTUD7B, SLC26A11, ABHD12, THRA, PPM1B, CASK, BMPR1B, BIN1, CCT6A, ARSB, ST6GAL2, KIRREL3, TET1, NFATC2, TOP2A, ALG5, VASH2, PI4KB, MIPOL1, RAP1GDS1, EIPR1, ETS1, FRAS1, SOX5, MYO1B, RABGAP1, TOMM70, C2CD5, NCAM1, PGM5, MLLT1, HDAC4, CDCA3, PITPNB, BRWD1, RBM33, PCNT, FLNB, ZNF512B, NFYC, LUC7L2, AP3B1, COL15A1, EIF2B3, EPHB2, VPS35L, FGFR2, TENM3, NR3C1, GALNT1, BCAS3, CD2AP, JADE2, MAP4K5, UTP20, NEO1, RAVER2, CNTNAP5, RBKS, REXO1, TAX1BP1, NCBP1, SLC9A9, SPATA20, LCORL, HBS1L, PEPD, GADL1, RARS2, MARCHF5, DHX15, LRIG3, MAP3K13, ZFPM2, NCOA5, MLLT10, VILL, RRN3, KLHL13, SPPL2A, PRRC1, KIF23, RNF111, CEP128, FAM53A, POC1A, CRPPA, CDC14A, GALNT16, DCLK2, MGRN1, UQCC1, EPB41L1, HAPSTR1, NFAT5, GGNBP2, ARNT2, BLTP2, PHF20, PDLIM7, MYCBP2, RPL7A, MIDN, PSMD3, ANK1, CTR9, DLG5, NSD2, NT5DC1, MTDH, ZNF236, RPS6KA5, GATB, RALGAPA1, VPS8, UGGT1, PXN, ADCY5

Column: 12864_2022_8525_MOESM3_ESM.xlsx-D98VSE17-Unnamed_19
Caption: for RNA sequencing after rRNA-depletion and RNase R treatment. For RNA-seq, a total of 1,**3**  Additional file 3: Table S3. The differentially expressed circRNAs
Genes (1665): POLR3E, CHN1, MAPKAPK3, OPHN1, MNS1, NKD1, COL15A1, EPHB2, CTNNA1, TSPAN9, BARD1, NECTIN3, LTBP2, GSK3B, CDK17, EXOC6B, CNOT4, PIP5K1B, PPP1R12A, RCN1, SESTD1, ZHX3, KIRREL3, TPST1, RTN4, CDK13, RFC1, DCUN1D4, CERK, CRPPA, KLHL5, EYA4, TEAD4, NEGR1, DDX10, FOXK1, ANKRD17, CCSER2, SLC49A4, SBF2, PPP1R13B, PCDH19, TRABD2B, SLC6A6, ARVCF, GRB10, RAPGEF2, NID2, DPP6, GXYLT2, BCL2L13, MOSPD2, APP, TRPS1, FAM120A, PPP2R2C, IDE, SCUBE2, PLCB4, CWF19L2, HERPUD2, NRP1, CTIF, MARK3, NME7, PLEKHA7, LAS1L, ABI3BP, MAP4K5, MPZL1, LSAMP, OTUD7B, MYO1B, RGS20, CDC5L, PIKFYVE, PTPRA, CTNNBL1, CARHSP1, SLC25A5, FOXP1, DACH2, PAPPA, LPCAT1, ADAMTS9, JAZF1, DLGAP4, ECRG4, AP5M1, ATP11B, TNS1, SLC25A3, ZCCHC14, DET1, HDAC4, COL19A1, ABHD12, NF2, PDZD8, CCNY, SIL1, GYG1, SBF1, THOC1, MAP2K1, WNK2, HOMER1, NUBPL, ANTXR1, BMI1, SOX5, MAD2L1, DVL1, FAM135A, KDM2B, ARHGEF10, NAPRT, RECK, MED27, RSU1, AASS, PI4KA, ATRNL1, GDPD5, HHIP, MTIF2, PTPN13, TTC28, SP3, KIF16B, OGFOD3, NFATC2, PLEKHM1, CTNND2, TUSC3, CDKAL1, TRA2A, LAMC1, GLG1, SLC25A21, NFU1, NAV3, ANKFY1, SUGCT, FSTL4, SEC24A, RIMS1, ACVR2A, MTCL2, KATNBL1, PRKAR1B, ADGRL2, ABI2, AGPAT4, USP24, HSPA12A, SLC12A2, DMRT1, CUL1, BZW2, TRAF4, WNK1, KCTD5, VPS35L, GAK, FUBP1, UBE3D, ZNF236, MMP16, MARCHF7, AGBL1, TAF1B, PPP4R1, TPPP, PRR5, ILRUN, PREX2, SUFU, RBFOX1, WWP2, NCAM1, CUEDC1, SUPT20H, KANSL1, KLHL29, TCP1, TCF12, TXNDC9, BEND7, POLD3, STK39, HIVEP3, UBP1, DCBLD2, LCOR, TMEM131L, CCDC50, ALG12, PIBF1, GRTP1, CREB3L2, TNNI1, TNIK, DROSHA, UQCC1, PIK3CB, PARD3, FANCB, INTS13, TTLL5, MEIS1, SYT17, MNAT1, CPEB3, NPAS3, ACTR8, UXS1, MCC, TBC1D5, GADD45A, LRIG3, PACS2, CHRNG, SPG11, CSTF3, PWWP2B, RARS2, LITAF, RCAN2, USP25, MECOM, ERC1, ECHDC1, STXBP5L, BAZ2B, PTEN, ARMC8, LARS2, SERBP1, PPP3CB, JADE3, MYO18A, ZNF385B, PTPRM, TOP1MT, ATF6, MRAS, KDM4C, DENND3, ARHGAP28, PXDC1, CUBN, KLHDC2, FBH1, TBCE, HMGXB3, CPEB4, ZNF536, YPEL2, DENND1A, LRCH1, TMEM245, ARB2A, GSTK1, TRIO, CREBBP, UNC13B, TUBGCP2, ITGA3, HYCC2, MICU1, PTPN21, OSBP2, LAMP2, ATF2, BLTP3A, SDK1, PTPRE, CNNM2, SH3RF3, RFTN1, RCOR3, FOXK2, PDS5B, RWDD4, ADAM17, COG5, XKR6, PPHLN1, CEP170, RASA2, TTBK1, ME3, TTC1, KAT6B, AKAP9, MTR, IFNGR2, THRA, RAB3GAP2, TEAD1, PHF3, ARID1B, TMEM181, RBPMS2, PHTF2, PHIP, DGCR2, TBC1D23, ETV1, BNC2, ATXN10, UBE2E2, RBMS1, MYO1D, NKAIN4, ROPN1L, COL5A1, FNBP1L, ATAD2B, ITPR1, NBEAL1, BABAM2, SRBD1, SOS1, QTMAN, ZBTB10, PPIB, EPC2, SH2D4B, TIPARP, NUCLEOLIN, SVIL, GAPDH, EFR3A, E4F1, PPP3CA, CADPS2, ASIC1, ASCC3, ERGIC2, AKT3, FTO, GAMT, ETFA, RAE1, LYN, TRAPPC9, MAP4K4, CDC42, DGKB, SORCS2, UBA3, RRAGD, SIPA1L2, FGD6, SNX10, EBF1, MAPKAP1, LIMCH1, ROBO1, STX18, HCFC2, CHN2, SNTG1, FANCD2, POLR2E, MPP7, PRKCQ, NUTF2, ZNF385D, EPAS1, SLC12A4, SPRED2, USP34, SPTAN1, MYMK, B3GLCT, GARNL3, CYFIP1, MED12L, PPP1R21, PLXNC1, CHM, PKD1, MYO1E, DGKI, ADAMTS20, PACRG, IQSEC1, OTUD7A, SERINC5, NNT, TSLIG2, MTM1, SRGAP1, WDR11, FAM53A, ATP1B3, AHCTF1, PNPLA7, QRICH1, FBN2, VPS13C, CTR9, SVEP1, PLCD3, PSME4, GDE1, PKHD1, ADAMTSL3, ARID5B, AMOT, LTBP1, NSD2, EFCC1, IKZF2, ADCY5, BCR, IMMP1L, TOMM34, ADNP, TNS3, MAEA, B4GALNT3, SCRIB, FAT3, PTK2, RBKS, CDKL5, RAD23B, LANCL2, PCGF5, MTSS1, LDLRAD3, DPH6, WAC, RSBN1, UST, EVC, AATF, ACTA1, TRRAP, NELL2, CELF2, EDC4, LCLAT1, ECE1, UTRN, ELOVL5, RCBTB1, BTRC, SMARCC1, MGRN1, HBS1L, CRHR2, NRG1, EBF2, C2CD2L, DTNA, CSE1L, FSD1L, EIPR1, TIMM44, ZNF827, TPP2, GRIP2, HDAC2, SPICE1, MLIP, PDGFC, SCAP, PTPRF, GPALPP1, BTBD6, PTAR1, KPNA1, ARFGAP3, ZBTB44, FREM2, EPHA3, COL20A1, CDH7, CHD2, TRA2B, LPAR1, BMP2K, PPFIBP2, FAR2, PCDH17, HEG1, URB2, POC1A, EEF1A1, ADCY2, GLS, PPM1B, NBAS, WDR43, MYBPC1, MEGF10, RXRA, FOXO3, IGF1R, PHACTR2, AGRN, GNAI2, ARID2, REV3L, PLPP1, SELENOI, HSD17B12, SPARC, RPL26, C2CD3, ADAMTS17, RIMBP2, SREBF2, PRRC1, TOPBP1, USP3, ARPP21, DEPTOR, CLASP1, MCAM, ERO1A, TNFRSF19, TFPI, SEMA5A, CFAP70, COP1, CHD7, RPH3AL, DUSP22, PGM5, CSNK1G1, ZNF652, TNKS, ZNHIT6, INPP5A, AMBRA1, PAM, TFDP2, TLK1, FGFR3, MINDY4, SCAPER, TGFBR2, MAPRE1, CFAP418, INTS7, GAN, SEPTIN11, FKBP8, MCM3, GCH1, TMEM132C, ABTB3, FBXW11, SENP2, TAB2, WWC3, CACNA2D2, LARGE1, TENM3, SMURF2, DUSP7, SEMA6D, WRAP73, ANK3, FAM13A, RNF217, VAC14, ITGA9, CDCA3, SEMA3D, SAXO6, GAB1, IARS1, STARD8, POLA1, CREM, CAP2, CACNA1C, SPTB, GPX3, HMBOX1, TRAK1, NHS, DENND5A, L3MBTL3, ITGB5, SLC12A9, YAP1, JMJD1C, EXOC5, SPR, BRD1, RBFOX2, CTBP1, RBM6, RLF, ARHGEF10L, KCNC2, CAMSAP2, RPL6, LUC7L2, MYO16, PTP4A2, VWA8, PRR5L, ST7, SNX4, EPHA4, PLCXD1, LRRC28, LONP2, GALNT18, TSPAN5, MMAB, EFL1, SENP6, TRERF1, DAB2IP, LRP3, MFSD6, RALB, NCOA1, CTTNBP2NL, NIBAN1, PRIM2, ATM, CABIN1, GALNT16, CDK14, CSNK1A1, MAD1L1, SSBP2, GALNT2, ATP10D, PDZRN3, NAMPT, ZBTB7A, CHEK1, FAM171A1, VPS11, FRY, SHOC2, CLASP2, AKAP6, DOCK4, DIP2C, TBC1D4, KHDRBS3, TLL1, CHSY1, SMAD1, RB1CC1, ARHGAP26, RALGAPA1, MYO9A, PCMTD1, STT3B, ITSN1, MICU3, STK3, ARHGAP21, AKAP1, NPTN, XPO1, GLCCI1, CARD19, KATNA1, MTPN, TAF3, SMYD1, MIB1, BIRC6, TOLLIP, UBE2D2, SPPL3, HECA, MBOAT2, PLXNA1, PPM1H, APBA1, SLC2A13, KCNQ5, BANP, PEX14, ZFAND5, RBMS3, ERI3, FGD3, CPQ, MTMR9, SLC4A7, MKLN1, MYOM1, ARFGEF1, UBE2K, SIK3, HSF2BP, LMO7, SIK2, AUTS2, PTPRS, NFKBIA, RAB2A, SYNE2, SEC31A, FAM13B, INPP4A, PDIA5, GTF2H1, ASAP2, VEGFC, AP2M1, MAPK1, DCX, ARHGAP12, MAP7D1, TANK, BMPR1B, RALGPS2, PIEZO1, PCNT, CD2AP, AP1S2, GALNT17, MNT, FRMD4B, APPBP2, TMEM201, NOVA1, LRRC58, TANGO2, NF1, MAP3K13, MON2, TBC1D8, MTMR3, RPS6KA5, BRCA2, STIM1, HECW1, RRN3, GATM, TMEM94, AGPS, RNF38, MBNL1, PFKFB2, WWC2, NUDT14, RBM33, ADGRL3, C2CD2, RINT1, DISC1, IGF2BP3, PXDNL, CCNT2, CBLB, COBLL1, CEP57, RBM20, ZDHHC15, OSBPL11, ADCY9, YBX1, LCMT2, CHCHD6, TPCN1, EPN2, HIBADH, TAOK1, SAMD11, ACTN2, PAN3, PXN, GABRB2, CDC123, PDE4D, GPN2, RAPGEF1, NEO1, HERC1, TKT, HDAC9, DENND2C, AP3B1, GALNT10, ADD3, PCNX1, PBX1, AP3S2, TNNT3, NOL10, NUP85, PALS1, C6orf62, GREB1L, TASP1, GPATCH2, WDR37, MCM3AP, KLHL3, MCTP2, KIRREL1, NELFCD, FHOD3, KCNN2, PRKAG2, AMPD3, ETF1, CFAP97, SNTG2, EPHB1, PPP2R3A, FGFRL1, COG3, USP15, PRKAR1A, UNC45B, CREB5, ANKS1A, GRAMD1B, DHX30, EP300, ASXL2, CAB39L, DGKH, SLC22A23, KIF14, CCNB2, RASA3, CTNNA3, BIN1, MIPOL1, FDX1, CPSF6, ALDH1L2, TNFRSF1A, CHPT1, JADE1, DSTYK, EYA1, MARK1, REXO1, ZNF618, TPD52L1, MYOM2, CCDC91, BRD2, MAP4K3, SGCD, FBXW5, PKP4, ST3GAL3, NFATC1, SLC39A11, SLC23A2, DDHD1, CDC73, PHLPP1, ORC5, RUNX1T1, PUM2, MEF2C, GLI3, ANGPT2, ABHD17B, PLEKHA5, SLMAP, KIAA1217, ZNF423, NR2F1, ADCY8, GALNT1, AP2B1, BRD8, DCAF6, RYK, CACHD1, STXBP5, KMT2E, POU2F1, ST8SIA6, SASH1, MPRIP, SETD3, P3H2, WWOX, GATB, CERT1, BMS1, ANKRD44, WDPCP, CASKIN2, PDE5A, FGF12, NISCH, TLK2, PRKCE, CELF1, TPX2, IFNGR1, UCHL3, PTPN2, BRF1, MTBP, RAB31, VAT1L, EPB41L2, TMTC1, PPP2R3B, INTS1, NAA35, ZEB1, AGTPBP1, LOXHD1, ENPP1, PLCB1, PTBP1, XPR1, EIF4G2, MPPED1, CLEC19A, SPPL2A, STAU2, MSH3, ADAM33, LPP, CRCP, ACACA, YWHAQ, SH3KBP1, RELCH, ITSN2, GADL1, ST6GALNAC3, AP1G1, SLC36A4, LRP6, VPS50, PARD6G, CDC14A, JPT1, AGO1, TRIP12, TEX10, DNAJC1, EPB41L3, DACH1, PHLDB1, FAM169A, ARHGAP31, NUP98, COPA, ARHGAP5, EXOC2, TESK2, QTGAL, CSNK2A2, ZNF592, ESR1, SEMA6A, PGM2L1, SH3RF1, VMP1, HECTD1, RPAP1, INSC, FARS2, GOLGA4, CLCN4, HLCS, PRDM16, UVRAG, NRP2, MAP3K15, PLCL1, ERBB3, TCIRG1, FBXW7, ADAM10, DLGAP2, FMN2, ANO1, SPG7, ZDHHC14, EPC1, SLCO5A1, TUBGCP6, TNPO1, MIPEP, ATRN, ARNT2, REXO5, APBB2, FGF18, PEPD, TTC39C, XYLT1, B3GALNT2, MAP2K4, RABGAP1L, MTMR4, SPTLC1, PXYLP1, THSD7B, PALLD, ABCB7, MOB2, DTX2, IQGAP1, TWSG1, CYRIB, FLVCR2, CGNL1, NR2F2, MARCHF6, VPS13A, FAF1, BTAF1, LBR, ERBIN, POLR2B, WAPL, ADAM19, PTBP2, MAP3K4, EEA1, ZFAND3, ROR1, PPP6R2, RABGAP1, KIF2A, PRKD1, CBFB, ASPH, WRNIP1, PARD3B, LYST, ZFHX3, MYL1, TNRC6A, ITGB8, RAPGEF3, ADAMTS19, LRP5, SNTB1, NEK6, WDR70, PLOD2, TPR, TGFBR3, ADGRA3, ABCA3, PRKCD, CDIN1, CEP85L, MANF, MYO5A, TTLL7, SLC9A9, FLNB, DOT1L, KDM3B, ZSWIM8, IGFBP3, ARHGEF26, CACNA2D1, REPS1, OBSL1, SLC4A11, CEP85, DOCK11, EGFL6, HTRA1, NIN, SETD2, LRIG1, TIA1, GRAMD2B, CTDP1, DST, GLI2, TENT4A, VPS13D, CUL2, ENG, ZNF516, DPY19L4, MCTP1, NR2F6, INVS, APPL1, OSBPL5, GXYLT1, ZC3H3, ROCK2, DAPP1, PTPRG, MAP3K20, SNX13, DOCK1, CLOCK, SGCG, ZCCHC2, EYA3, CNOT1, MINDY3, CDC42BPA, ZFPM2, NAV2, CEP350, SMG6, GPD2, MYO18B, TRIM63, TTYH3, ACSS3, SLC22A16, TMEM214, ARRDC4, FNIP1, SEPTIN9, PRDM11, GLYR1, LMBRD1, RPRD1B, BRINP1, GPATCH8, LMBR1, RORA, CCDC171, BTBD9, FAM185A, SULF1, NEK7, DOCK10, RPL22L1, AFTPH, SLC4A4, CADM1, ZDHHC20, NSD3, EPHA5, KIZ, OIT3, ERCC6, ARHGAP10, ZNF704, CERS6, AEBP2, SOX6, XRCC4, RFC5, ATRX, DENND4C, RAF1, TIE1, BCAS3, LRPPRC, FBXW8, GOLGB1, RSPO2, DLG5, VPS8, PTPRD, SDK2, ARID4B, NSMCE2, AMOTL1, GMPR, TSPOAP1, CASP6, SFMBT2, AUH, SNX25, SEC24C, ZNF608, AGO4, GBF1, NCKIPSD, MAN1A1, ERCC8, ARSB, AKR1B1, TAMM41, LARP4B, ANKIB1, MELK, RNF150, PCMT1, CDYL2, KITLG, SLC10A7, PIK3C2A, KIF23, SLC20A2, ADGRB1, HMGB3, SESN1, LRP12, ARHGEF7, SERPINH1, QKI, PKM, ZNF512B, LHX1, ZFAT, PTDSS2, ABCD4, SIM2, PPFIBP1, ETS1, RAB30, MTHFD1L, YBX3, HACD1, ADAMTS5, PTPRT, FILIP1, MAP3K5, EPB41L1, RREB1, LAMP1, PHF20L1, MTMR8, POLR1E, SLIT2, COL14A1, TRPC1, FER, SEC24D, DHX15, SPSB1, GOLM2, ESRRG, RARB, TMTC2, ABCA1, CARMIL1, ERP44, MAML3, RNF8, PLPPR5, NTRK2, URB1, PDSS2, EPB41L4A, LUZP2, ERICH1, LDB2, RNF220, RHOBTB1, PPM1A, ARID1A, NOTCH1, MAST2, RPS26, SPEN, SLCO3A1, MGAT4A, WDR59, ZBTB46, ZNF292, GRM7, CCND2, GATAD2A, MARCHF5, ULK1, PYGL, COQ8A, SOS2, INPP5B, RGL1, FBXW4, FOXN3, RALGAPB, PSD3, PLXNA2, PLA2G4A, RAI14, KHDRBS1, SMARCD3, ENOX1, RPL7A, IRF2, GUCY1A2, HS2ST1, NSMAF, GPSM1, MARCHF8, ST8SIA4, EEPD1, SEMA3B, MVB12B, NR3C2, SH3PXD2A, NRXN1, FRAS1, AMACR, JADE2, EIF4E2, RSPO3, RIF1, XPO6, STAG1, MEF2A, UGGT1, NCOR2, FBXL4, KIF26A, FOLH1, KATNIP, NDFIP2, SPTLC2, MYBPC3, C2CD5, INTS9, ZNF362, BCLAF1, CHID1, SMARCB1, PLXNA4, SLC35B3, DCLRE1C, FBXO11, RPL3, PDGFA, KLHL15, HTR4, IL1RAPL1, PSMD3, DMTF1, UFL1, ERBB4, MPDZ, PARG, TNPO3, CEP128, LCORL, PHKB, POLN, SH3BP5, MYOM3, MAPK15, NAALADL2, TTC7A, HADHB, NOTCH2, CDK19, NFIB, FGGY, ABHD2, CAMTA1, KREMEN1, CALR, STK4, SLC16A10, SKAP2, RANBP10, FDFT1, OXSR1, SPATA20, ATF7IP, PDGFD, USP7, FANCM, GAS2, MSRB3, ITPR3, GBE1, ROS1, EFNB1, CCT6A, BCAT1, NCK2, DENND2A, NCOA5, LAPTM4B, SOBP, ATP2B2, MDGA1, TRMT1L, ANKRD13C, JAKMIP1, FNDC3B, AGO3, UBR5, IFT38, SYN2, PGGT1B, PDE10A, GLIS1, SUPT5H, VCL, HMCN1, FANCC, ANKRD13A, PIK3C3, NHLRC3, FKBP4, MED12, EIF2B3, PHF20, MADD, NR2C2, UBE2V2, GIGYF2, UBAC2, MTA1, TEX14, SUCLG2, NR3C1, RAPGEF5, DENND5B, HSPG2, ATP11A, DTWD2, YTHDF3, MACF1, HADHA, NDUFA10, HPS3, ST6GAL2, MYCBP2, ABCC8, SLC7A6, SPOP, MED13L, CRIM1, NADK2, PHF14, MSRA, SLC9A7, ANK1, UHRF2, CELSR1, TJP1, ABCC5, PODXL2, CACUL1, NBR1, RNGTT, TIAM2, FEZ1, USP6NL, ANK2, TSPAN14, RNF111, ADAM12, A2ML1, HABP4, AFAP1, KL, TULP4, KRR1, SF3A3, P4HA1, SLC45A4, PUM1, FAM168A, COG6, SPAG9, ILF2, ELF2, TAOK3, ADGRA1, ADPRHL1, ESRRB, SETBP1, PIGQ, CHODL, ALKBH8, DYSF, TCF20, TIGAR, CEP63, CTDSPL2, RTRAF, ARNT, ENTREP2, UPF2, CLDND1, MYO7A, CYP39A1, TRIM36, SLC44A1, EXT1, DDX42, BEND5, FOXP2, MYO9B, DENND1B, HERC4, TOMM70, LNPK, RIPOR1, SUCO, RPTOR, ARL3, ENOX2, COQ6, STS, AFF1, CCDC6, STK11, DNAJC3, TNRC18, SDC2, SLIT3, POC1B, PDLIM5, CIB2, INTS4, MAMDC2, ARMH3, PLEKHM3, KCNQ1, TMEM209, DCN, RB1, TASOR, RFX3, AQR, STK24, POGLUT2, NPTX2, DCUN1D2, EBF3, ATG5, CCDC61, NHSL1, CARNMT1, GALNS, JOSD1, RASAL2, DCAF5, SCAMP1, ZNF462, CTPS2, NTRK3, TUB, CASK, RNF130, GNAS, LDAH, GALNT7, TOX, TAX1BP1, USP13, AGFG1, MLLT3, EYA2, ADK, NOX4, ZZZ3, DYM, NADK, TET1, PTGFRN, PLEKHG4, CAPZB, RNF13, TMEM266, MAN2A1, POT1, KLHL13, REEP3, FNBP1, ASXL3, BCKDHB, EPB41, MIDN, TMEM255A, GPHN, TP63, SLC35D4, PARVB, TRAK2, VASH2, TTC7B, PHLDB2, MLLT10, ACVR2B, ITGA6, ATMIN, TAF2, GRM8, PEAK1, MRRF, TGFBRAP1, POPDC1, NOC2L, ATP5F1C, FAM117B, ASPSCR1, SAMD4A, SAMTOR, FGFR2, ADARB1, DIS3L2, NR2C1, EXOC4, GPRC5B, R3HDM1, ELP3, PKDCC, HHAT, POLDIP3, NARS2, FBXL17, VLDLR, TAPT1, ITPK1, INTS8, PCCB, SHPRH, MTERF3, WWP1, NPHP3, ELMO1, JAK2, MLXIP, DMD, FMNL2, LEMD3, STK16, INPP4B, COBL, ABCE1, MBD5, ITGA11, RP2, FCHSD2, ANKRD12, MALT1, LAMA2, TNRC6C, SMARCAD1, STAU1, ANOS1, DOCK9, PIAS1, ZDHHC3, NSD1, PRKACB, SORT1, PDLIM7, TBCK, NAXD, MED24, SORCS1, PGBD5, TBC1D14, SLC66A2, RAP1GDS1, MPPED2, FARP1, FGD5
